Paper: PMC3539352
Source: Rummagene, which extracts columns of genes from supplementary tables. Genes are given as human symbols even where the study used another organism, and not in the table's order.

Column: ISRN.PHARMACEUTICS2012-965280.nxml--Formulation_Code; ISRN.PHARMACEUTICS2012-965280.nxml--Formulation_code; ISRN.PHARMACEUTICS2012-965280.nxml--Formulation
Caption: Permeation studies using rat abdominal skin were performed and the parameters calculated (**Table 4**)  Permeation parameters of AH formulationsControlCA1CA2CA3CA4CA5CA6CA7CA8CA9CA10CA11CA12CA13CA14CA15CA16
Genes (14): CA1, CA10, CA11, CA12, CA13, CA14, CA2, CA3, CA4, CA5A, CA6, CA7, CA8, CA9
